Gene lists read by software from the paper's tables and supplementary files (Rummagene). Names were converted to human gene symbols, whatever the organism studied; row order is not kept.

Genes (5): RPS13 RPS16 RPS21 RPS25 RPS26
Column: v1.xml-Table_1-Participant

Paper: PMC12721396
